Paper: PMC11489237
Source: Rummagene, which extracts columns of genes from supplementary tables. Genes are given as human symbols even where the study used another organism, and not in the table's order.

Column: 432_2024_5999_MOESM1_ESM.docx-0-ABL1
Genes (8): ASXL1, ASXL2, BCOR, BCORL1, BRAF, CALR, CBL, CDKN2A

Column: 432_2024_5999_MOESM1_ESM.docx-0-CEBPA
Genes (8): CSF3R, DDX41, DNMT3A, ETNK1, ETV6, EZH2, FBXW7, FLT3

Column: 432_2024_5999_MOESM1_ESM.docx-0-GATA2
Genes (8): IDH1, IDH2, IL7R, JAK1, JAK2, JAK3, KIT, KRAS

Column: 432_2024_5999_MOESM1_ESM.docx-0-MPL
Genes (8): NF1, NOTCH1, NPM1, NRAS, PAX5, PDGFRA, PDGFRB, PHF6

Column: 432_2024_5999_MOESM1_ESM.docx-0-PTEN
Genes (8): PTPN11, RUNX1, SETBP1, SETD2, SF3B1, SH2B3, SRSF2, STAG2

Column: 432_2024_5999_MOESM1_ESM.docx-0-STAT3
Genes (6): STAT5B, TET2, TP53, U2AF1, WT1, ZRSR2
